Gene lists read by software from the paper's tables and supplementary files (Rummagene). Names were converted to human gene symbols, whatever the organism studied; row order is not kept.

Genes (23): ACTG1 ALDH3A1 ANXA2 AQP3 CLU DCN DSP EEF1A1 EEF1G EIF4G2 FTH1 KRT13 KRT19 KRT4 LGALS3 PERP RACK1 RPL4 RPSA S100A9 SAT1 TMSB4X UPK3BL1
Column: mv-v15-2421.nxml--Symbol
Caption: unnormalized library it provides a view of the native abundance of transcripts in pterygium. **Table 1**  The 25 most abundantly represented genes in the pterygium cDNA libraryEEF1A1CLUKRT13IGKV1-5S100A9SAT1KRT4KRT19UPLPANXA2ALDH3A1EIF4G2PERPACTG1EEF1GLGALS3RPL4RPSADCNFTH1GNB2L1AQP3IGHG1DSPTMSB4X

Paper: PMC2785720
